Source: Rummagene, which extracts columns of genes from supplementary tables. Genes are given as human symbols even where the study used another organism, and not in the table's order.

Genes (1058): A1BG, A2M, A2ML1, AACS, AARS2, AARSD1, ABAT, ABCB10, ABCF1, ABHD11, ABRACL, ACAA1, ACACA, ACAD8, ACAD9, ACADM, ACADSB, ACADVL, ACAN, ACE, ACLY, ACO1, ACO2, ACOX1, ACSF2, ACSL1, ACSM1, ACSS1, ACTB, ACTN1, ACTN4, ACY1, ADD1, ADH1B, ADH5, ADSL, ADSS2, AFG2A, AFG3L2, AGFG1, AGL, AGPS, AGR2, AGR3, AGRN, AGT, AHCY, AHNAK, AIF1L, AIMP1, AK4, AKAP12, AKR1A1, AKR1B1, AKR1B10, AKR1C2, AKR1C3, AKR7A3, ALCAM, ALDH18A1, ALDH1A1, ALDH1B1, ALDH1L2, ALDH3A2, ALDH4A1, ALDH5A1, ALDH9A1, ALDOA, ALDOC, ALOX15B, AMACR, ANK1, ANK3, ANKH, ANO1, ANP32B, ANPEP, ANXA1, ANXA2, ANXA6, AOC3, AP1M2, API5, APMAP, APOB, APOD, APOL2, APOL3, APRT, AQP5, ARF3, ARFGAP3, ARFRP1, ARGLU1, ARHGAP1, ARHGAP21, ARHGAP4, ARHGDIA, ARHGDIB, ARHGEF2, ARMCX3, ARPC2, ARPC3, ARRB1, ASAH1, ASPH, ASPN, ASS1, ATAD3A, ATG16L1, ATOX1, ATP1A1, ATP1B3, ATP2A1, ATP2A2, ATP5F1A, ATP5F1E, ATP5MG, ATP6V1E1, AZGP1, BCAM, BCAP31, BKGD, BLVRA, BOP1, BPIFA1, BPIFB1, BPNT1, BUB3, C1QBP, C1R, C2CD5, C3, C4B, C7, CA1, CA2, CALML5, CALR, CALU, CANX, CAPS, CAPZB, CASP4, CC2D1A, CCAR2, CCDC124, CCN5, CCT3, CD163, CD34, CD36, CD44, CD47, CD5, CD5L, CDH1, CDH11, CDIPT, CEACAM1, CEACAM6, CEP152, CFL1, CHCHD2, CHI3L1, CHTOP, CILP, CISD3, CKAP4, CKAP5, CKB, CKM, CLEC11A, CLEC3A, CLEC3B, CLIC1, CLIC4, CLIC6, CLTA, CLTC, CLU, CMA1, CMBL, CNDP2, CNN2, CNP, COG4, COL10A1, COL11A1, COL11A2, COL12A1, COL14A1, COL15A1, COL1A1, COL1A2, COL2A1, COL3A1, COL5A1, COL6A1, COL6A2, COL6A3, COL6A6, COL7A1, COLGALT1, COMMD3-BMI1, COPA, COQ9, CORO1A, CORO1B, CORO1C, CP, CPA3, CPB1, CPNE3, CPSF7, CRABP1, CRABP2, CRAT, CRIP1, CROT, CRYZ, CSNK1D, CSPG4, CSTA, CSTB, CTNNA1, CTPS1, CTPS2, CTSD, CTSG, CTSH, CTTN, CTU2, CUL4A, CUL4B, CXCL13, CXCL17, CYB5A, CYB5R2, CYBC1, CYBRD1, CYC1, CYCS, CYP1B1, CYP27A1, DBI, DCD, DCLK1, DCN, DCPH1, DCXR, DDAH1, DDAH2, DDX18, DDX21, DDX39B, DDX5, DDX59, DECR1, DECR2, DEF6, DEK, DGLUCY, DHCR24, DHRS11, DHRS2, DHX15, DLAT, DMBT1, DNAJB4, DNAJC3, DNAJC9, DPP3, DPT, DPY30, DPYSL3, DRG1, DSC2, DTD1, DUT, DYNC1H1, EARS2, ECH1, ECHDC3, ECHS1, ECI1, EDF1, EEA1, EEF1A2, EEF1B2, EEF1D, EEF1G, EFHD1, EFHD2, EHD1, EHD2, EHHADH, EIF1AX, EIF3I, EIF3L, EIF4A2, EIF4G1, EIF5, EIF5A, EMILIN1, EML1, EML4, ENGASE, ENO1, EPB41L1, EPB41L2, EPPK1, EPRS1, EPS8L2, EPX, ERBB2, ERBB3, ERGIC1, ERO1A, ERP29, ERP44, ETFB, EXOC6, EXOSC6, F11R, FAAH, FABP5, FABP7, FAH, FAHD2A, FAM110C, FAR1, FARP1, FARSB, FASN, FBLIM1, FBLN1, FBLN2, FBN1, FBP1, FCER1G, FCGBP, FDPS, FEN1, FERMT2, FERMT3, FGA, FGB, FGD4, FGG, FHL1, FKBP3, FKBP4, FKBP5, FLNA, FLYWCH2, FMOD, FN1, FNBP1, FPGS, FSCN1, FTL, FTSJ3, FUBP1, FUS, FZD1, G6PD, GABARAPL2, GALC, GALE, GALNT6, GAPDH, GART, GBP1, GC, GCDH, GCLC, GDAP1, GDPD1, GGCT, GGH, GGT1, GGT5, GHDC, GIMAP4, GLA, GLS, GLUD1, GM2A, GMDS, GOLGA4, GOLIM4, GOT2, GP2, GPD2, GPI, GPT, GPT2, GRAP2, GRB7, GSN, GSR, GSS, GSTK1, GSTM1, GSTM2, GSTM3, GSTM4, GSTP1, GSTT2, GTF2I, GUSB, GYS1, H1-1, H1-10, H1-2, H1-3, H1-5, H2AX, H2BC1, H2BC12, H2BC26, H3-3A, H4C1, HACL2, HAGH, HAGHL, HAPLN1, HAPLN3, HBA1, HBB, HBD, HCLS1, HDGF, HDGFL3, HEXD, HID1, HIP1R, HK1, HK2, HLA-A, HLA-B, HLA-DQA1, HLA-DRB1, HMCN1, HMGA1, HMGB1, HMGB2, HMGCL, HMGCS2, HMGN1, HMGN4, HNRNPA0, HNRNPA2B1, HNRNPC, HNRNPH1, HNRNPLL, HNRNPR, HNRNPU, HNRNPUL1, HNRNPUL2, HP, HP1BP3, HPCAL1, HPGD, HRG, HSD17B10, HSD17B2, HSD17B4, HSDL2, HSP90AA1, HSP90AB1, HSPA1A, HSPA2, HSPA4, HSPA8, HSPA9, HSPB1, HSPB8, HSPD1, HSPE1, HSPG2, HTRA1, HTT, HYOU1, IARS1, IDH1, IDH3B, IGFBP5, IGLL5, IKBKB, IL16, ILF2, ILF3, IMPDH2, INPPL1, IPO5, IQGAP1, IQGAP2, ISG15, ISYNA1, ITGA2, ITGA3, ITGA6, ITGAL, ITGAV, ITGB4, ITIH1, ITIH4, ITPR2, JUP, KARS1, KCTD12, KMO, KRT1, KRT10, KRT14, KRT15, KRT18, KRT19, KRT2, KRT75, KRT9, LAD1, LAMB1, LAMC1, LANCL1, LAP3, LARP1, LARS2, LASP1, LBP, LBR, LCP1, LDHB, LETM1, LGALS3BP, LHPP, LIMA1, LLGL2, LMNA, LMNB2, LOXL2, LRBA, LRP1, LRP2, LRPPRC, LRRC15, LRRC59, LTF, LUM, LYRM2, LYZ, MACROH2A1, MAD1L1, MAGED2, MAGOHB, MAL2, MANF, MAOB, MAP1S, MAP2, MAP2K2, MAP4, MAP4K1, MAPK8, MAPT, MAT2B, MATN4, MAVS, MBD3, MCCC2, MCM2, MCM5, MCM6, MDH1, MDH2, MECP2, MELTF, METTL17, METTL26, MFAP4, MFGE8, MGP, MGST1, MGST3, MIA3, MIEN1, MOB1B, MOGS, MPV17L, MRC2, MRPL22, MRPL4, MRPL9, MRPS18A, MRPS23, MRRF, MSH2, MSI2, MSLN, MSN, MTAP, MTARC1, MTHFD1, MTIF2, MTREX, MUC1, MUC5B, MUCL1, MYEF2, MYH11, MYH14, MYH7, MYL1, MYO18A, MYO1B, MYO1F, MYO9B, MZB1, NAA15, NAMPT, NANS, NAT1, NCALD, NCAN, NCAPD2, NCBP1, NCKAP1, NDRG1, NDRG2, NECTIN2, NEDD8-MDP1, NES, NFIX, NFS1, NHERF1, NHLRC2, NID1, NIF3L1, NIPSNAP2, NME1, NME1-NME2, NNMT, NNT, NONO, NOP56, NPLOC4, NQO1, NSDHL, NSUN2, NT5C2, NT5DC2, NUCLEOLIN, NUMA1, NUP107, NUP205, OAS2, OAS3, OAT, OBSL1, OGA, OGN, OLFM4, OLFML1, OLFML3, OMD, OPA1, ORMDL3, OSBPL8, OTUD6B, OXCT1, P4HA1, P4HB, PA2G4, PADI2, PAFAH1B1, PALLD, PAPSS2, PAQR4, PARP1, PATL1, PBRM1, PBXIP1, PC, PCK2, PCNA, PCOLCE, PDCD4, PDIA2, PDIA3, PDIA4, PDIA6, PDK3, PDLIM1, PDLIM4, PDLIM5, PDLIM7, PDPR, PEA15, PEBP1, PFKFB2, PFKL, PFN1, PGAM5, PGAP3, PGD, PGK1, PGLS, PGM1, PGM2, PGRMC1, PGRMC2, PHB2, PHGDH, PHLDB1, PHPT1, PHYHD1, PICALM, PIGR, PIGT, PIP, PITPNC1, PKM, PKN1, PLAA, PLCB4, PLEC, PLIN2, PLIN3, PLOD1, PLOD3, PLS3, PM20D2, PNKD, PNMT, PNPT1, PODN, PODXL, POGLUT3, POLDIP2, POSTN, PPA2, PPCS, PPFIBP1, PPIA, PPIB, PPID, PPIF, PPIP5K2, PPL, PPM1B, PPP1R18, PPP2R1A, PRCP, PRDX1, PRDX2, PRDX3, PRELP, PREP, PRKACA, PRKAR1A, PRMT1, PROM1, PRPF40A, PRPSAP1, PRRC1, PRTFDC1, PSAP, PSAT1, PSIP1, PSMA3, PSMA7, PSMB4, PSMC1, PSMD1, PSMD5, PSME1, PSME2, PTBP3, PTCD3, PTER, PTK2, PTMA, PTPA, PTPN6, PTPRC, PTRH2, PTRHD1, PTX3, PYCARD, PYCR1, PYCR3, PYGB, PYGL, PYGM, QPRT, QSOX1, QTRT1, RAB27B, RAB3D, RAB3GAP2, RAB5C, RABEP1, RAC1, RAC2, RAN, RARS1, RBBP7, RBM39, RBM47, RBMX, RBP1, RCC2, RCN1, RCN2, RCSD1, REEP6, REPS2, RNASEL, RNF213, RNH1, RNPEP, RPL13, RPL14, RPL34, RPL35A, RPL5, RPL7, RPL8, RPLP0, RPS10, RPS14, RPS16, RPS18, RPS2, RPS23, RPS5, RPS6, RPS7, RRAGC, RRBP1, RRM1, RRM2, RRP1, RTL1, RTN1, RUFY1, S100A1, S100A10, S100A13, S100A14, S100A7, S100A8, S100A9, SAFB, SAMHD1, SAP18, SART3, SCARB2, SCFD1, SCGB1D2, SCO1, SCP2, SCPEP1, SDC1, SDC4, SDHAF3, SDR16C5, SEC11C, SEC14L2, SEC16A, SEC23IP, SEC24C, SEC24D, SEC63, SELENBP1, SEPTIN1, SERPINA1, SERPINA3, SERPINA4, SERPINB1, SERPINH1, SF3A1, SF3B3, SF3B6, SFN, SFRP2, SFRP4, SGPL1, SH3BGRL, SH3GLB2, SH3KBP1, SHMT2, SHROOM2, SHTN1, SLC12A2, SLC12A7, SLC1A5, SLC25A1, SLC25A10, SLC25A13, SLC25A4, SLC25A5, SLC25A6, SLC27A1, SLC27A2, SLC2A1, SLC30A9, SLC3A2, SLC4A1, SLC6A14, SLC9D1, SLPI, SMC1A, SMIM12, SMIM7, SNCG, SND1, SNRNP200, SNRNP70, SNRPB2, SNX1, SNX2, SOD1, SOD2, SORBS1, SORBS3, SORD, SP100, SPAG9, SPATA20, SPON1, SPRYD4, SPTAN1, SPTBN1, SQLE, SRFBP1, SRP54, SRPRA, SRSF1, SSBP1, SSRP1, ST13, STAC2, STARD10, STAT1, STAT2, STAU2, STIM1, STMN1, STUB1, STX11, SUGP2, SUPT16H, SUSD2, SVIL, SVIP, SYK, SYNE2, TAGLN, TAGLN2, TALDO1, TAOK1, TAP1, TARS1, TARS2, TBC1D4, TBCA, TBXAS1, TCERG1, TCOF1, TF, TGFB1I1, TGM2, TGM4, THBS1, THNSL1, THOC2, THRAP3, THUMPD1, TIAL1, TIMM50, TIMP3, TJP2, TKT, TLN1, TM7SF2, TM9SF4, TMBIM6, TMED10, TMED9, TMEM109, TMEM126A, TMEM263, TMEM43, TMSB4X, TNC, TOMM70, TOP1, TOP2A, TOR1AIP1, TOR1B, TP53I3, TPD52, TPI1, TPM1, TPR, TPSB2, TRAP1, TRIM28, TRIO, TRIP13, TRMT1, TSLIG3B, TUBA1A, TUFM, TXN, TXNDC5, TYMP, U2SURP, UBA5, UBAP2L, UBE2I, UBE2L6, UBE2Z, UBXN7, UCHL1, UGDH, UGP2, USP28, USP9X, UTP18, UTRN, VARS1, VCAN, VCP, VDAC1, VDAC2, VIM, VPS26A, VSNL1, VSTM2L, VWA5A, VWA8, WAS, WDR5, WIPF1, XPO5, XRCC6, YBX3, YWHAB, YWHAZ, ZC3H11A, ZC3H18, ZG16B, ZNF185, ZW10
Column: 12014_2020_9280_MOESM8_ESM.xlsx-Pooled_sample_set_DEPs-Unnamed_3
Caption: By ANOVA, 10**8**  Additional file 8: Table S7. List of significantly differentially expressed proteins (DEPs) by ANOVA. Statistical significance and p-values for DEPs by ANOVA (p-value < 0.05) in the pooled and individual sample sets. Significantly differentially expressed proteins in six clusters in each sample set are listed. The proteins in clusters 2, 4, and 6 of the pooled sample set were used to perform a bioinformatics analysis of the molecular characteristics of distant metastatic breast cancer between molecular subtypes. Adjusted p-values for DEPs in the pooled sample set are listed (Benjamini-Hochberg FDR cutoff of 0.05)

Genes (171): AACS, ABRACL, ACAA1, ACACA, ACADSB, ACLY, ACSL1, ACSM1, ADSS2, AIF1L, AK4, AKR1B10, ALCAM, ALDH18A1, ALDH4A1, ALOX15B, AMACR, AP1M2, APMAP, ARHGAP1, ARHGDIA, ARMCX3, ARRB1, ASPH, ASS1, ATG16L1, ATOX1, ATP2A2, BCAP31, BLVRA, CALML5, CANX, CISD3, CKAP4, CNP, COL11A1, COL12A1, CRAT, CRIP1, CROT, CSNK1D, CSTA, CTSD, CUL4A, CXCL17, CYB5A, CYBC1, CYP1B1, DBI, DCXR, DHCR24, DNAJC3, DPP3, EDF1, EFHD1, EIF5, EPPK1, ERBB2, ERO1A, ERP29, FABP7, FAR1, FASN, FKBP5, FLYWCH2, FTL, GALE, GDPD1, GGT1, GM2A, GPT2, HLA-DRB1, HMGA1, HMGCS2, HPGD, HSDL2, HSPA2, IDH1, IDH3B, INPPL1, IQGAP2, ISG15, JUP, KRT1, KRT75, KRT9, LARS2, LASP1, LBP, LTF, MAGED2, MAL2, MANF, MAPK8, MAVS, MGST1, MIEN1, MPV17L, MRRF, MUCL1, MYO18A, MYO1B, NAMPT, NPLOC4, NQO1, NSDHL, OAS2, OAS3, ORMDL3, P4HB, PALLD, PBXIP1, PDIA3, PDIA4, PDLIM1, PDLIM5, PEA15, PFKL, PGAM5, PGK1, PGRMC1, PGRMC2, PHYHD1, PIGT, POLDIP2, PPA2, PPCS, PPIF, PRRC1, PSME1, PSME2, PTER, PTPA, PTRH2, PYCARD, PYCR1, RAB3GAP2, RAB5C, RAC1, RBM47, RNF213, S100A8, S100A9, SCARB2, SCP2, SDR16C5, SEC14L2, SEC16A, SGPL1, SLC25A1, SLC25A5, SLC25A6, SLC9D1, SNCG, SOD1, SORD, STAC2, SUSD2, TAGLN2, TM7SF2, TMBIM6, TMEM263, TOR1B, TYMP, UBA5, UBE2L6, USP9X, VDAC1, VSTM2L, VWA5A, VWA8
Column: 12014_2020_9280_MOESM8_ESM.xlsx-cluster1_pooled_sample_set-Unnamed_3

Genes (124): AARSD1, ABAT, ABHD11, ACOX1, ACSF2, ACSS1, ACY1, AGPS, AGR2, AGR3, AKR7A3, ANO1, ASAH1, BCAM, C1QBP, CCT3, CEACAM6, CMBL, COG4, CPB1, CPNE3, CRABP2, DDX5, DECR2, DHRS2, EHHADH, EPB41L1, EPX, ERBB3, ERGIC1, EXOC6, FAAH, FAM110C, FBP1, FKBP4, FPGS, G6PD, GALNT6, GLUD1, GOT2, GP2, GPD2, GRB7, GSS, GSTM1, HACL2, HAGHL, HDGFL3, HID1, HMGCL, HSD17B4, HSP90AA1, HSPA1A, HSPA4, HSPA8, HSPB1, IMPDH2, ITGA3, KMO, KRT18, KRT19, LETM1, LIMA1, LLGL2, LRBA, LRRC59, MCCC2, METTL26, MIA3, MSI2, MUC1, MUC5B, NAT1, NECTIN2, NHERF1, NME1, NME1-NME2, NSUN2, PCK2, PGAP3, PGLS, PHPT1, PNMT, PRMT1, RAB27B, RAB3D, RABEP1, REEP6, REPS2, RNASEL, RNPEP, RRM1, RRM2, RTL1, S100A14, S100A7, SCFD1, SEC24D, SH3BGRL, SHROOM2, SLC12A2, SLC12A7, SLC27A2, SPAG9, SPATA20, SRP54, SRSF1, STARD10, STAU2, STUB1, TAOK1, TARS1, TARS2, TBCA, TMED10, TMED9, TOP1, TRIM28, TRIO, TXN, UGDH, UTP18, YWHAB, YWHAZ
Column: 12014_2020_9280_MOESM8_ESM.xlsx-cluseter2_pooled_sample_set-Unnamed_3

Genes (178): ACE, ACTB, AFG2A, AGFG1, AKR1B1, ALDH5A1, APOL2, APOL3, AQP5, ARGLU1, ARHGAP4, ARHGDIB, ARPC2, ATP2A1, ATP6V1E1, BPIFA1, BPIFB1, BPNT1, CALU, CAPZB, CASP4, CCAR2, CD163, CD47, CD5, CD5L, CEACAM1, CHTOP, CKM, CLTA, CNDP2, COL6A6, CORO1A, CORO1B, CTPS2, CTSH, CUL4B, CYP27A1, DDAH1, DDX59, DEF6, DGLUCY, DMBT1, EEA1, EFHD2, EHD1, EIF1AX, EIF4G1, EML4, ENGASE, EPS8L2, EXOSC6, FCER1G, FERMT3, FNBP1, FUBP1, GBP1, GC, GIMAP4, GMDS, GRAP2, GSR, H1-1, H1-10, H1-2, H1-3, H2BC1, H3-3A, HAPLN3, HCLS1, HEXD, HLA-B, HLA-DRB1, HMGB1, HMGN1, HNRNPA0, HNRNPA2B1, HNRNPH1, HNRNPLL, HNRNPU, HNRNPUL1, HNRNPUL2, IGLL5, IL16, IPO5, IQGAP1, ITGAL, LAP3, LARP1, LBR, LGALS3BP, LYZ, MAD1L1, MAP2K2, MAP4K1, MAT2B, MOB1B, MSH2, MSN, MYEF2, MYH7, MYL1, MYO1F, MZB1, NAA15, NDRG2, NEDD8-MDP1, PBRM1, PDCD4, PDIA6, PIGR, PPID, PPM1B, PPP1R18, PPP2R1A, PRCP, PROM1, PRPF40A, PSMA3, PTPN6, PTPRC, PYGB, PYGM, RAC2, RARS1, RBMX, RBP1, RCN1, RCSD1, RNH1, SAFB, SAMHD1, SAP18, SART3, SEC11C, SELENBP1, SERPINB1, SF3A1, SH3GLB2, SH3KBP1, SLC30A9, SLPI, SMC1A, SMIM12, SND1, SNRNP200, SNRPB2, SNX2, SOD2, SP100, SPTAN1, SPTBN1, SRFBP1, STAT1, STIM1, STX11, SVIP, SYK, TALDO1, TBC1D4, TBXAS1, TCOF1, THOC2, THUMPD1, TIAL1, TMSB4X, TOR1AIP1, TP53I3, TPR, TXNDC5, U2SURP, UBAP2L, UGP2, WAS, WIPF1, ZC3H11A, ZC3H18, ZG16B
Column: 12014_2020_9280_MOESM8_ESM.xlsx-cluster3_pooled_sample_set-Unnamed_3

Genes (340): A2M, A2ML1, AARS2, ABCB10, ABCF1, ACAD9, ACAN, ACO1, ACO2, ACTN4, ADSL, AFG3L2, AGRN, AHCY, AIMP1, ALDH1B1, ALDH9A1, ALDOC, ANKH, ANP32B, API5, APOB, APRT, ARF3, ARFRP1, ARHGEF2, ARPC3, ATAD3A, ATP1A1, ATP1B3, ATP5F1A, ATP5F1E, ATP5MG, BOP1, BUB3, CALR, CAPS, CDH1, CDIPT, CEP152, CFL1, CHCHD2, CHI3L1, CKAP5, CKB, CLEC11A, CLEC3B, CLIC1, CLTC, COL11A2, COLGALT1, COMMD3-BMI1, COPA, COQ9, CRABP1, CSPG4, CSTB, CTPS1, CTU2, CYB5R2, CYC1, CYCS, DDX18, DDX21, DDX39B, DECR1, DEK, DHX15, DLAT, DNAJC9, DPY30, DRG1, DSC2, DTD1, DUT, DYNC1H1, EARS2, ECH1, ECHDC3, ECHS1, ECI1, EEF1B2, EEF1D, EEF1G, EIF3I, EIF3L, EIF4A2, EIF5A, ENO1, EPRS1, ERP44, ETFB, F11R, FABP5, FAHD2A, FARSB, FDPS, FEN1, FGD4, FKBP3, FSCN1, FTSJ3, FUS, FZD1, GABARAPL2, GAPDH, GART, GCDH, GGH, GLS, GOLGA4, GOLIM4, GPI, GSTK1, GSTP1, GSTT2, GTF2I, GYS1, H1-5, H2AX, H2BC12, H2BC26, H4C1, HAGH, HAPLN1, HDGF, HIP1R, HK1, HK2, HMGB2, HNRNPC, HNRNPR, HPCAL1, HSD17B10, HSP90AB1, HSPA9, HSPD1, HSPE1, HTT, HYOU1, IARS1, ILF2, ILF3, ITGA2, ITGA6, ITGB4, ITPR2, KARS1, KRT14, LAD1, LANCL1, LCP1, LDHB, LHPP, LRPPRC, LYRM2, MAGOHB, MAP2, MATN4, MBD3, MCM2, MCM5, MCM6, MDH1, MDH2, MELTF, METTL17, MFGE8, MGST3, MOGS, MRPL22, MRPL4, MRPL9, MRPS18A, MRPS23, MSLN, MTAP, MTHFD1, MTIF2, MTREX, MYH14, NCALD, NCAN, NCAPD2, NCBP1, NCKAP1, NDRG1, NFIX, NFS1, NHLRC2, NIF3L1, NIPSNAP2, NNT, NONO, NOP56, NT5C2, NT5DC2, NUCLEOLIN, NUP107, NUP205, OAT, OBSL1, OGA, OPA1, OTUD6B, OXCT1, PA2G4, PADI2, PAQR4, PARP1, PATL1, PC, PCNA, PDIA2, PDK3, PDPR, PEBP1, PFKFB2, PFN1, PGM1, PHB2, PHGDH, PITPNC1, PKM, PLAA, PLCB4, PLIN2, PLOD1, PLOD3, PM20D2, PNKD, PNPT1, PODXL, PPIA, PRDX2, PRDX3, PRELP, PREP, PRKACA, PRKAR1A, PRPSAP1, PRTFDC1, PSAT1, PSMA7, PSMC1, PSMD1, PTBP3, PTCD3, PTK2, PTMA, PTRHD1, PTX3, QPRT, QSOX1, QTRT1, RAN, RBBP7, RBM39, RCC2, RCN2, RPL13, RPL14, RPL34, RPL35A, RPL5, RPL7, RPL8, RPLP0, RPS10, RPS14, RPS16, RPS18, RPS2, RPS23, RPS5, RPS6, RPS7, RRP1, S100A1, S100A13, SCPEP1, SDC4, SDHAF3, SEC23IP, SEC24C, SEC63, SF3B3, SF3B6, SHMT2, SHTN1, SLC1A5, SLC25A10, SLC25A13, SLC25A4, SLC2A1, SLC3A2, SLC6A14, SMIM7, SNRNP70, SPRYD4, SQLE, SRPRA, SSBP1, SSRP1, ST13, STMN1, SUPT16H, SYNE2, TAP1, TCERG1, THBS1, THNSL1, TIMM50, TIMP3, TJP2, TM9SF4, TMEM109, TMEM126A, TOMM70, TOP2A, TPD52, TPI1, TRAP1, TRIP13, TRMT1, TUBA1A, TUFM, UBE2I, UBE2Z, UBXN7, USP28, VARS1, VCP, VDAC2, VPS26A, VSNL1, WDR5, XPO5, XRCC6, ZW10
Column: 12014_2020_9280_MOESM8_ESM.xlsx-cluster4_pooled_sample_set-Unnamed_3

Genes (28): ACADM, AKR1A1, APOD, CA2, CD36, CDH11, CNN2, COL10A1, CTSG, CXCL13, DCPH1, GDAP1, GGCT, GLA, GUSB, HLA-DRB1, IKBKB, KRT15, LRP2, MACROH2A1, PIP, PLIN3, PPL, RUFY1, SDC1, SPON1, TGM2, TGM4
Column: 12014_2020_9280_MOESM8_ESM.xlsx-cluster5_pooled_sample_set-Unnamed_3

Genes (180): A1BG, ACADVL, ACTN1, ADD1, ADH1B, ADH5, AGL, AGT, AHNAK, AKAP12, AKR1C2, AKR1C3, ALDH1A1, ALDH1L2, ALDH3A2, ANK1, ANPEP, ANXA1, ANXA2, ANXA6, AOC3, ARFGAP3, ASPN, AZGP1, C1R, C2CD5, C3, C4B, C7, CC2D1A, CCDC124, CCN5, CD34, CD44, CILP, CLEC3A, CLIC6, CMA1, COL14A1, COL1A1, COL1A2, COL3A1, COL5A1, COL6A1, COL6A2, COL6A3, COL7A1, CORO1C, CP, CPA3, CPSF7, CRYZ, CTTN, CYBRD1, DCD, DCLK1, DCN, DDAH2, DNAJB4, DPT, DPYSL3, EHD2, EMILIN1, EML1, EPB41L2, EPPK1, FAH, FARP1, FBLIM1, FBLN1, FBLN2, FBN1, FCGBP, FERMT2, FGA, FGB, FGG, FHL1, FLNA, FN1, GCLC, GGT5, GHDC, GPT, GSTM2, GSTM3, GSTM4, HBA1, HBB, HBD, HLA-DQA1, HMCN1, HMGN4, HP, HP1BP3, HRG, HSPB8, HSPG2, ISYNA1, ITGAV, ITIH1, ITIH4, KCTD12, KRT10, KRT2, LMNA, LMNB2, LRP1, LRRC15, LUM, MAOB, MAP1S, MAP4, MAPT, MECP2, MFAP4, MGP, MRC2, MYH11, MYO9B, NANS, NID1, NNMT, OGN, OLFM4, OLFML1, OLFML3, OMD, OSBPL8, PAFAH1B1, PAPSS2, PCOLCE, PDLIM4, PDLIM7, PGD, PGM2, PHLDB1, PICALM, PKN1, PLEC, PODN, POGLUT3, POSTN, PPIB, PPIP5K2, PRDX1, PSIP1, RRAGC, RRBP1, RTN1, S100A10, SCGB1D2, SCO1, SERPINA1, SERPINA3, SERPINA4, SERPINH1, SFRP2, SFRP4, SLC27A1, SNX1, SORBS1, SORBS3, SUGP2, SVIL, TAGLN, TF, TGFB1I1, THRAP3, TKT, TLN1, TNC, TPM1, TPSB2, TSLIG3B, UTRN, VCAN, VIM, YBX3, ZNF185
Column: 12014_2020_9280_MOESM8_ESM.xlsx-cluster6_pooled_sample_set-Unnamed_3

Genes (176): AACS, AARSD1, ACADM, ACOX1, ACSM1, ACTN4, AIMP1, AKR1A1, AKR1C2, ALCAM, ALDOA, ALOX15B, ANO1, ANXA4, APOD, APOL3, ARFRP1, ARHGAP1, ATIC, BCAM, BPNT1, BST1, BUB3, C1QBP, CALB2, CAPS, CCDC124, CEP152, CHI3L1, CHRM5, CLSTN2, CNDP2, COL2A1, CORO1B, CRABP1, CROT, CTNNA1, CTSZ, CXCL17, CYP1B1, CYP4X1, DCLK1, EHHADH, EML2, ENO1, EPB41L1, EPRS1, EPX, ERBB3, ERP29, ETF1, EXOSC6, FABP7, FKBP5, FN1, GALM, GAPDH, GART, GGT1, GOT2, GSTM1, GSTT2, GUSB, HAAO, HACL1, HAGHL, HBD, HEXB, HLA-DRB1, HNRNPH1, HPGD, HSD17B4, HSPA1A, HSPA4, HSPA9, HTT, IARS1, IDH1, IGFBP5, IKBKB, IQGAP2, ISYNA1, ITGA3, KRT15, LANCL1, LARS1, LBP, LGALS3BP, LOXL2, LRBA, LTF, LYPLA1, MAP1S, MBLAC2, MCM2, MCM6, MIA3, MTHFD1, MTREX, MUCL1, MYH14, NAMPT, NANS, NDUFAF2, NFS1, NME1, NME1-NME2, OPTN, PA2G4, PAFAH1B1, PAFAH1B3, PAICS, PARP1, PCNA, PDIA4, PDLIM1, PDLIM5, PEA15, PELO, PFDN4, PFKM, PGLS, PKM, PLIN3, PPIF, PRRC1, PSAP, PSMB4, PSMB7, PTPRF, RAB6C, RAC1, RARS1, RBM39, RCN2, SAP18, SCARB2, SCFD1, SCP2, SDC1, SDC4, SDR16C5, SEC11C, SEC23B, SELENBP1, SF3B3, SFN, SGF29, SLC25A1, SLC25A6, SLC27A2, SMIM7, SOD2, STAU2, SUSD2, TARS1, TGM2, TM7SF2, TMED9, TMSB10, TMSB4X, TRIM28, TRIO, TRIP13, TUBA1A, TUBB2A, TXN, USP14, USP9X, UTP18, VWA5A, XPO5, YBX3, YWHAB, YWHAE, ZW10
Column: 12014_2020_9280_MOESM4_ESM.xlsx-Pooled_sample_set_DEPs-Unnamed_2
Caption: < 0.05 in the pooled and individual sample sets, respectively (Fig. 1, Additional file **4**)  Additional file 4: Table S3. List of significantly differentially expressed proteins (DEPs) by student t-test. Statistically significant DEPs by student’s t-test (p-value < 0.05), fold-changes, p-values, and adjusted p-values (Benjamini–Hochberg FDR cutoff of 0.05) in the pooled sample set, individual sample set, and cell line set. These proteins were used to select protein targets for validation of distant metastatic potential and perform the bioinformatics analysis

Genes (92): ACADM, ACTL6A, AK4, ALYREF, ARSA, ASB8, ATIC, ATP5F1C, ATP5MF-PTCD1, B3GAT3, BIN1, BUB3, CBX3, CLASP2, CTNNA1, DDB1, DENND6A, DERL3, EMC7, ENOPH1, EXOSC2, EXOSC9, FNBP4, GADD45GIP1, GAPDH, GSTZ1, GUSB, H2AZ1, H3-7, HACL1, HK2, HLA-DQA1, HNRNPH1, HOOK3, HP, HSP90B1, HSPA9, HSPBP1, IBA57, IGLL5, JCHAIN, KDM3B, LIMK1, LTF, MAOA, MDC1, MED16, MPV17L2, MRPL11, MRPL17, MRPL20, MRPL4, MRPS28, MZB1, NEBL, NOL7, NSUN2, OXA1L, PAFAH1B3, PAICS, PGS1, PHB1, PHB2, PIH1D1, POLR1F, PSMB1, PSMB3, PSMB4, PSMB5, PTMA, PUF60, RAB6A, RBM39, RNPS1, RPP30, RPS15A, SLC25A6, SNRNP27, SNRPC, SNRPD3, TCP1, TFB1M, THBD, TIGAR, TMEM119, TUBB2A, U2AF2, UBE2D3, UBE2M, VDAC3, XPO5, ZC3HAV1L
Column: 12014_2020_9280_MOESM4_ESM.xlsx-Individual_sample_set_DEPs-Unnamed_2

Paper: PMC7247212
